Paper: PMC7763241
Source: Rummagene, which extracts columns of genes from supplementary tables. Genes are given as human symbols even where the study used another organism, and not in the table's order.

Column: ijerph-17-09263.nxml--Items
Caption: **Table 2**  Item analysisPreC1C2C3C4C5C6C7C8C9C10
Genes (8): C12orf57, C2, C3, C4A, C5, C6, C7, C9
